Paper: PMC11720512
Source: Rummagene, which extracts columns of genes from supplementary tables. Genes are given as human symbols even where the study used another organism, and not in the table's order.

Column: ijms-26-00321.nxml-Table_1-Parameter_RFU; ijms-26-00321.nxml-Table_3-Unnamed_0
Genes (17): MMP17 MMP8 ADAMTS5 ADAMTS1 TIMP1 MMP2 MMP13 MMP14 MMP10 MMP3 MMP12 TIMP3 MMP9 MMP7 IGFBP1 MMP16 ADAMTS13
